Paper: PMC7463014
Source: Rummagene, which extracts columns of genes from supplementary tables. Genes are given as human symbols even where the study used another organism, and not in the table's order.

Column: 41408_2020_356_MOESM4_ESM.xlsx-Supplementary_table_4-Unnamed_1; 41408_2020_Article_356.nxml--Gene
Caption: individual SNPs showed two additional borderline associations for ZNF208-rs8105767 (p = 0.027) and for ZBTB**4**  individual SNP analyses stratified by JAK2 status
Genes (10): ACYP2, CTC1, DHX35, NAF1, PXK, STN1, TERT, ZBTB46, ZNF208, ZNF676
